Paper: PMC11483524
Source: Rummagene, which extracts columns of genes from supplementary tables. Genes are given as human symbols even where the study used another organism, and not in the table's order.

Column: BPA-34-e13261-s001.pdf-1-FSHD1_8DRU
Genes (8): PABPN1, HNRNPDL, ETFDH, GAA, CAPN3, NDP, DMPK, XK

Column: BPA-34-e13261-s001.pdf-2-ETFDH
Genes (6): DMPK, DYSF, NOTCH2NLC, RILPL1, NDP, HNRNPDL
